Paper: PMC12440986
Gene lists read by software from the paper's tables and supplementary files (Rummagene). Names were converted to human gene symbols, whatever the organism studied; row order is not kept.

Column: fimmu-16-1545486.nxml-Table_1-Gene_ID
Genes (6): CASP9, CDC7, CPT2, IGF2BP3, IL4, TYRO3

Column: Table1.docx-0-Gene_ID; Table2.docx-0-Gene_ID
Genes (38): AHRR, AURKA, AURKC, BAG2, BID, BUB1B, CASP9, CDC7, CPT2, CRTAM, ESR2, EZH2, FAP, FASLG, IFNG, IGF2BP3, IL4, KIF11, MEFV, PABPN1, RIPK3, RNF31, RPS10, SACK1D, SIRT6, SNRPF, STAT4, STUB1, TLE6, TNFRSF10A, TNFRSF8, TNIP3, TP63, TYRO3, USP21, ZBP1, ZNF7, ZSCAN20
